Paper: PMC13581985 (part 2 of 3)
Gene lists read by software from the paper's tables and supplementary files (Rummagene). Names were converted to human gene symbols, whatever the organism studied; row order is not kept.

Column: mmc3.xlsx-Sheet_3_Literature_Data-Unnamed_11
Genes (30): ACTG1, ADH5, AKT3, ATP5PD, CBX3, CD244, CHD1L, ESD, FEN1, FTH1, FTL, HAT1, KPNB1, KRT17, KTN1, NDUFS8, NFKB1, NUBP1, NUCLEOLIN, NUP155, NUP62, PRDX1, RAN, RUVBL1, RUVBL2, SERPINB1, SNX9, SPINK13, SYNM, TPM2

Column: mmc3.xlsx-Sheet_3_Literature_Data-Unnamed_14
Genes (306): ACKR5, ACOT7, ACTG1, ADH5, AGAP3, AIP, AKAP13, AKT1, AKT3, ALDOA, AMZ1, ANK3, APLNR, ASAP1, ASPSCR1, ATP5F1B, ATP5PD, ATR, AURKA, AVPR2, AZIN1, BIRC6, BLM, BRAT1, BRCA1, BRCC3, BRD4, BSG, C6orf118, CAP1, CAPN1, CARMIL1, CARS1, CBX3, CCDC93, CCT3, CCT8L2, CD244, CD79A, CDC123, CDK1, CENPE, CENPS, CENPX, CEP350, CHD1L, CHP1, CHRM4, CHTF18, CHUK, CIT, CNOT12, CNOT7, CNOT9, COMMD5, COPG2, COPS4, CSNK1A1, CTBP1, CTDP1, CTNNB1, CTTN, CXCR4, DAXX, DCAKD, DCP1A, DCTN3, DCTN4, DCTPP1, DDIT3, DDX11, DDX39B, DFFA, DHFR, DIMT1, DLST, DNAAF5, DNAI2, DNAJB1, DOCK1, DSCC1, DUS4L, DYNC2H1, EEF1AKMT3, EIF2D, ENO1, EPPK1, ERCC4, ESD, FAAP100, FAAP20, FAAP24, FAM167A, FAM91A1, FANCA, FANCB, FANCC, FANCD2, FANCE, FANCF, FANCG, FANCL, FANCM, FEN1, FERMT2, FHOD1, FKBP15, FKBP4, FOCAD, FPR1, FTH1, FTL, GNB2, GPR17, GPR45, GPR55, H4C1, HAT1, HAUS3, HAUS4, HAUS5, HCST, HDAC6, HECTD4, HERC2, HES1, HLA-B, HPRT1, HSP90AA1, HSP90AB1, HSP90B1, HSPA8, HUS1, IARS2, IFIT3, IKBKB, INPPL1, IWS1, KLK15, KPNA1, KPNA4, KPNB1, KRAS, KRT1, KRT17, KTN1, LARP1, LIMCH1, LIPG, LMBR1L, MAP1A, MAP2K2, MAP4K4, MCM5, MCM7, MCMBP, MEN1, MGMT, MID1, MKNK1, MMS19, MSH2, MSH3, MSH5, MX1, MYCBP2, MYH14, MYO18A, NAMPT, NCAPH2, NCDN, NDUFS8, NEK2, NF2, NFKB1, NFKBIB, NOTCH1, NPAS1, NPM1, NPTN, NPY2R, NUB1, NUBP1, NUCLEOLIN, NUP155, NUP50, NUP62, OBSL1, OPRM1, P2RY10, P2RY8, PAN2, PBDC1, PBRM1, PCK2, PCM1, PCNA, PDCD4, PDE4DIP, PDK3, PDZD8, PELP1, PER3, PHAX, PIAS4, PIK3R4, PKN1, PLBD1, POLN, POLR3B, POLR3D, PPARD, PPP2R5D, PRDX1, PRIM2, PRKAA1, PRKN, PRPF31, PSMA5, PSME1, PSME3, PSMG1, PTK2, RAD17, RAD51, RAD51D, RAN, RBPJ, REC8, RECQL, RFC2, RFC4, RFC5, RFXANK, RMI1, RMI2, RNF123, RNF213, RNF4, RO60, RPA1, RPA2, RPAP3, RPL18, RPTOR, RUVBL1, RUVBL2, SACS, SEPTIN2, SERPINB1, SGK1, SIK2, SIRT4, SIRT6, SLC60A1, SMARCA4, SMARCD2, SMCR8, SNX5, SNX9, SOHLH1, SPINK13, SPRYD3, SPTA1, SPTAN1, SRP54, SRSF11, STK11, SYMPK, SYNM, TAF10, TAOK2, TCERG1, TCP1, TDG, TGOLN2, TK1, TLN1, TOP3A, TOP3B, TPM2, TPT1, TRAF6, TRAPPC11, TRAPPC5, TRIM25, TRIM3, TRMT1, TSG101, TUBG1, UBE2T, UBQLN2, UBR5, UBXN6, VCP, VCPIP1, VHL, VIPAS39, VPS33B, VPS4A, VSIG4, WARS1, WASHC4, WASHC5, XRCC3, ZNF24

Column: mmc3.xlsx-Sheet_3_Literature_Data-Unnamed_17
Genes (7): CHTF18, FAAP100, FAAP20, FANCA, FANCB, FANCG, FANCL

Column: mmc3.xlsx-Sheet_3_Literature_Data-Unnamed_28
Genes (21): AURKA, CD79A, DNAJB1, FAAP100, FANCE, HES1, HSP90B1, KRAS, MAP2K2, MCM5, MSH2, NAMPT, NFKB1, NFKBIB, PCK2, PIAS4, PSME3, RFC2, RFXANK, RPA1, VHL

Column: mmc3.xlsx-Sheet_3_Literature_Data-Unnamed_29
Genes (23): CHUK, CTBP1, ERCC4, FANCG, HES1, HSP90AA1, HSP90B1, HUS1, KRAS, MAP2K2, MCM5, MSH2, MSH3, NFKB1, NFKBIB, PIAS4, POLR3B, RBPJ, RFXANK, RPA1, RPTOR, STK11, TOP3A

Column: mmc3.xlsx-Sheet_3_Literature_Data-Unnamed_30
Genes (27): AKT1, BLM, CHUK, CTBP1, DAXX, ERCC4, FANCA, GNB2, HSP90AA1, HSP90AB1, HSP90B1, IKBKB, KRAS, MAP2K2, MCM7, MX1, NFKBIB, PPARD, PRKAA1, PTK2, RBPJ, RFC4, RPA1, RPA2, STK11, TRIM25, UBXN6

Column: mmc3.xlsx-Sheet_3_Literature_Data-Unnamed_31
Genes (31): AKT1, ATR, BRCA1, BRCC3, CHUK, CTBP1, CTNNB1, DAXX, ENO1, FANCL, FANCM, FEN1, HLA-B, HSP90AA1, HSP90AB1, HSP90B1, HSPA8, IKBKB, MAP2K2, MSH3, MX1, NFKBIB, NOTCH1, PCNA, PKN1, PPARD, PRKAA1, RFC5, RPA2, STK11, TRAF6

Column: mmc3.xlsx-Sheet_3_Literature_Data-Unnamed_32
Genes (24): AKT1, ALDOA, CDK1, CHUK, CTNNB1, FANCB, FANCD2, HSP90AA1, HSP90AB1, HSPA8, IKBKB, INPPL1, MCM7, NOTCH1, PCNA, POLR3D, PRKAA1, PSME1, PTK2, RPA2, SGK1, SMCR8, TRAF6, UBQLN2

Column: mmc3.xlsx-Sheet_3_Literature_Data-Unnamed_33
Genes (23): AKT1, AKT3, APLNR, CAPN1, CDK1, CHUK, CTNNB1, DFFA, FANCC, HLA-B, HSP90AB1, HSPA8, IKBKB, MKNK1, NFKBIB, OPRM1, PCNA, PRKAA1, PRKN, RFC4, RPA2, TOP3B, TRAF6

Column: mmc3.xlsx-Sheet_3_Literature_Data-Unnamed_34
Genes (15): AKT1, BRCA1, CAPN1, CENPS, CHUK, CXCR4, DDIT3, HSP90AB1, HSPA8, IKBKB, NOTCH1, PCNA, RFC4, RFC5, TRAF6

Column: mmc3.xlsx-Sheet_3_Literature_Data-Unnamed_35
Genes (12): AKT1, AKT3, CAPN1, CTNNB1, HLA-B, HSP90AB1, IKBKB, RFC4, RFC5, RMI2, TRAF6, XRCC3

Column: mmc3.xlsx-Sheet_3_Literature_Data-Unnamed_36
Genes (10): ACTG1, AKT1, AKT3, CTNNB1, DDIT3, ERCC4, HSPA8, IKBKB, RFC5, SPTAN1

Column: mmc3.xlsx-Sheet_3_Literature_Data-Unnamed_37
Genes (9): AKT1, AKT3, CTNNB1, DDIT3, DOCK1, PRIM2, RMI1, SPTA1, TRAF6

Column: mmc3.xlsx-Sheet_4_IP_BioID_Literature-Unnamed_1
Genes (59): ASCC3, BLM, BRD4, CBX3, CENPS, CHTF18, CSNK1A1, CTBP1, DAXX, DIMT1, DLST, DNAJC13, FAAP100, FAAP20, FAAP24, FANCA, FANCB, FANCC, FANCE, FANCF, FANCG, FANCL, FANCM, H4C1, HAT1, HERC2, HSP90B1, KPNA1, KPNA4, KPNB1, MYCBP2, NUP50, PBRM1, PDZD8, PELP1, PHAX, PLBD1, PSME3, PSMG1, RAD17, RBPJ, RFC2, RFC3, RFC4, RFC5, RMI1, RMI2, RPAP3, RPL18, RUVBL1, SMARCA4, SMARCD2, SPRYD3, TOP3A, TOP3B, TRIM25, VCP, VIPAS39, VPS33B

Column: mmc3.xlsx-Sheet_4_IP_BioID_Literature-Unnamed_2
Genes (39): BLM, BRD4, CENPS, CHTF18, CSNK1A1, DLST, FAAP100, FAAP20, FAAP24, FANCA, FANCB, FANCC, FANCE, FANCF, FANCG, FANCL, FANCM, HERC2, KPNA4, MYCBP2, NUP50, PDZD8, PLBD1, PSME3, PSMG1, RAD17, RFC3, RFC4, RFC5, RMI1, RMI2, RPL18, SMARCA4, SMARCD2, SPRYD3, TOP3A, VCP, VIPAS39, VPS33B

Column: mmc3.xlsx-Sheet_4_IP_BioID_Literature-Unnamed_3
Genes (30): BRD4, CENPS, CHTF18, CSNK1A1, DLST, FAAP100, FAAP20, FAAP24, FANCA, FANCB, FANCC, FANCE, FANCF, FANCG, FANCL, FANCM, HERC2, KPNA4, MYCBP2, NUP50, PDZD8, PSME3, PSMG1, RAD17, RMI1, RPL18, SPRYD3, TOP3A, VCP, VPS33B

Column: mmc3.xlsx-Sheet_4_IP_BioID_Literature-Unnamed_4
Genes (23): BRD4, CSNK1A1, DLST, FAAP100, FAAP20, FAAP24, FANCA, FANCB, FANCC, FANCE, FANCF, FANCG, FANCL, FANCM, MYCBP2, PDZD8, PSME3, RAD17, RMI1, SPRYD3, TOP3A, VIPAS39, VPS33B

Column: mmc3.xlsx-Sheet_4_IP_BioID_Literature-Unnamed_6
Genes (47): ALDOA, ATP5F1B, BLM, BRD4, CENPS, CSNK1A1, DLST, ENO1, EPPK1, FAAP100, FAAP20, FAAP24, FANCA, FANCB, FANCC, FANCE, FANCF, FANCG, FANCL, FANCM, GNB2, HSP90AB1, KPNA1, KPNA4, KPNB1, MCM5, MYCBP2, NPM1, NUCLEOLIN, NUP50, PDE4DIP, PDZD8, PRDX1, PSME3, RFC2, RFC3, RFC4, RFC5, RMI1, RPL18, SPRYD3, SYNM, TOP3A, TPM2, VCP, VIPAS39, VPS33B

Column: mmc3.xlsx-Sheet_4_IP_BioID_Literature-Unnamed_7
Genes (19): BRCA1, COPG2, CTTN, DCP1A, FAAP20, FANCA, FANCG, FANCM, KPNB1, LARP1, NUP155, NUP50, PCM1, RAN, RPAP3, RPL18, RUVBL1, TLN1, VCPIP1

Column: mmc3.xlsx-Sheet_4_IP_BioID_Literature-Unnamed_8
Genes (13): BRCA1, COPG2, CTTN, DCP1A, FAAP20, FANCA, FANCG, FANCM, PCM1, RPAP3, RUVBL1, TLN1, VCPIP1

Column: mmc3.xlsx-Sheet_5_PPI_network-Unnamed_1
Genes (91): ALMS1, ARHGAP30, ATAD5, BICRA, BICRAL, BRD4, CDK17, CDYL, CLCN7, CS, CSNK1A1, CUX1, DLST, DNM1L, FAAP100, FAAP20, FAAP24, FANCA, FANCB, FANCC, FANCE, FANCF, FANCG, FANCL, FANCM, FBXO45, FBXW7, FGFR1OP2, GAPVD1, IVNS1ABP, KATNAL2, KGD4, KLHL20, KLHL22, KPNA6, LDB1, LHX2, LIG4, LIMD1, MED14, MED26, MFAP4, MYCBP2, NFATC3, NIPBL, NT5C2, OGDH, PDZD8, POLD2, PRDM2, PSME3, PSME3IP1, PSTPIP1, RAD17, RAE1, RMI1, RSF1, SACK1G, SASH1, SELENOF, SHCBP1, SMARCD1, SNX22, SPRYD3, SSBP2, SSBP3, SSBP4, STRN, STRN3, STRN4, SUCLG2, SUV39H1, TFAP2A, TMCC3, TMEM214, TOP3A, TRAF3IP3, UGGT1, USP12, USP15, USP3, VIPAS39, VPS33B, XRCC4, ZFHX2, ZMYM3, ZMYND8, ZNF561, ZNF592, ZNF628, ZNF687

Column: mmc3.xlsx-Sheet_5_PPI_network-Unnamed_5
Genes (316): ACKR5, ACOT7, ACOT9, ACTG1, ADH5, AGAP3, AIP, AKAP13, AKT1, AKT3, ALDOA, AMZ1, ANK3, APLNR, ASAP1, ASCC3, ASPSCR1, ATP5F1B, ATP5PD, ATR, AURKA, AVPR2, AZIN1, BIRC6, BLM, BRAT1, BRCA1, BRCC3, BRD4, BSG, C6orf118, CAP1, CAPN1, CARMIL1, CARS1, CBX3, CCDC93, CCT3, CCT8L2, CD244, CD79A, CDC123, CDK1, CENPE, CENPS, CENPX, CEP350, CHD1L, CHP1, CHRM4, CHTF18, CHUK, CIT, CNOT12, CNOT7, CNOT9, COMMD5, COPG2, COPS4, COQ8A, CSNK1A1, CTBP1, CTDP1, CTNNB1, CTTN, CXCR4, DAXX, DCAKD, DCP1A, DCTN3, DCTN4, DCTPP1, DDIT3, DDX11, DDX39B, DFFA, DHFR, DIMT1, DLST, DNAAF5, DNAI2, DNAJB1, DNAJC13, DOCK1, DSCC1, DUS4L, DYNC2H1, EEF1AKMT3, EIF2D, ENO1, EPPK1, ERCC4, ESD, FAAP100, FAAP20, FAAP24, FAM167A, FAM91A1, FANCA, FANCB, FANCC, FANCD2, FANCE, FANCF, FANCG, FANCL, FANCM, FEN1, FERMT2, FHOD1, FKBP15, FKBP4, FOCAD, FPR1, FTH1, FTL, GNB2, GPR17, GPR45, GPR55, H4C1, HAT1, HAUS3, HAUS4, HAUS5, HCST, HDAC6, HECTD4, HERC2, HES1, HLA-B, HPRT1, HSP90AA1, HSP90AB1, HSP90B1, HSPA8, HUS1, IARS2, IFIT3, IKBKB, INPPL1, IWS1, KLK15, KPNA1, KPNA4, KPNB1, KRAS, KRT1, KRT17, KTN1, LARP1, LIMCH1, LIPG, LMBR1L, MAP1A, MAP2K2, MAP4K4, MCM5, MCM7, MCMBP, MEN1, MGMT, MID1, MKNK1, MMS19, MSH2, MSH3, MSH5, MX1, MYCBP2, MYH14, MYO18A, NAMPT, NCAPH2, NCDN, NDUFS8, NEK2, NF2, NFKB1, NFKBIB, NOTCH1, NPAS1, NPM1, NPTN, NPY2R, NUB1, NUBP1, NUCLEOLIN, NUP155, NUP50, NUP62, OBSL1, OPRM1, P2RY10, P2RY8, PAN2, PBDC1, PBRM1, PCK2, PCM1, PCNA, PDCD4, PDE4DIP, PDK3, PDZD8, PELP1, PER3, PHAX, PIAS4, PIK3R4, PKN1, PLBD1, POLN, POLR3B, POLR3D, PPARD, PPP2R5D, PRDX1, PRIM2, PRKAA1, PRKN, PRPF31, PSMA5, PSME1, PSME3, PSMG1, PTK2, RAD17, RAD51, RAD51D, RAN, RAPGEF6, RBPJ, REC8, RECQL, RFC2, RFC3, RFC4, RFC5, RFXANK, RMI1, RMI2, RNF123, RNF213, RNF4, RO60, RPA1, RPA2, RPAP3, RPL18, RPTOR, RUVBL1, RUVBL2, SACS, SEPTIN2, SERPINB1, SGK1, SIK2, SIRT4, SIRT6, SLC60A1, SMARCA4, SMARCD2, SMCR8, SNX5, SNX9, SOHLH1, SPINK13, SPRYD3, SPTA1, SPTAN1, SRP54, SRSF11, STK11, SYMPK, SYNM, TAF10, TAOK2, TCERG1, TCP1, TDG, TGOLN2, TK1, TLN1, TOP3A, TOP3B, TPM2, TPT1, TRAF6, TRAPPC11, TRAPPC4, TRAPPC5, TRIM25, TRIM3, TRIO, TRMT1, TSG101, TUBG1, UACA, UBE2T, UBQLN2, UBR5, UBXN6, VCP, VCPIP1, VHL, VIPAS39, VPS33B, VPS4A, VSIG4, WARS1, WASHC4, WASHC5, WDR11, XRCC3, ZNF24

Column: mmc3.xlsx-Sheet_5_PPI_network-Unnamed_21
Genes (14): BRIP1, DLST, EIF5, FANCE, NUP107, PML, PRKDC, PRPF19, PRPF3, RANBP2, RFC2, RPL18A, SF3A1, TOP3A

Column: mmc3.xlsx-Sheet_5_PPI_network-Unnamed_22
Genes (17): BLM, BRIP1, CS, FANCM, GEMIN5, HNRNPM, KEAP1, MCM5, MRE11, NUP107, NUP155, PRPF19, RFC3, RPL19, RPL4, SKP1, TOP3A

Column: mmc3.xlsx-Sheet_5_PPI_network-Unnamed_23
Genes (17): ATP5F1B, BRCA2, FANCC, FANCL, FANCM, HERC2, KPNB1, MRE11, NUP155, OGDH, RFC3, RFC4, RPL3, RPS12, SF3B1, SF3B3, XRCC4

Column: mmc3.xlsx-Sheet_5_PPI_network-Unnamed_24
Genes (15): BLM, BRCA1, CENPS, DAXX, FANCC, HNRNPK, LIG4, NUP50, PML, PRPF3, RANBP2, RFC4, RFC5, RPL8, RPS6

Column: mmc3.xlsx-Sheet_5_PPI_network-Unnamed_25
Genes (14): BRCA2, CENPS, CHERP, DDX20, GEMIN5, HNRNPM, KEAP1, POLD2, RANBP2, RFC5, RMI1, RPL18, RPL4, UBB

Column: mmc3.xlsx-Sheet_5_PPI_network-Unnamed_26
Genes (10): FANCL, KIF5B, KPNB1, NCBP2, POLD2, RAE1, RMI2, RPL7, TOP3A, TOP3B

Column: mmc3.xlsx-Sheet_5_PPI_network-Unnamed_27
Genes (8): BRCA1, FANCF, NUP153, NUP98, PHAX, RMI1, RPL3, SF3B1

Column: mmc3.xlsx-Sheet_5_PPI_network-Unnamed_28
Genes (8): DHX15, FAAP100, FBXW7, NUP98, POLD2, RPL5, TOP3A, TUBB

Column: mmc3.xlsx-Sheet_5_PPI_network-Unnamed_29
Genes (7): BLM, FANCF, NCBP2, NUP50, RPL7A, SRSF3, UBB

Column: mmc3.xlsx-Sheet_5_PPI_network-Unnamed_30
Genes (6): FAAP100, FANCG, HNRNPA2B1, NCBP1, NUP50, RPL10A

Column: mmc3.xlsx-Sheet_5_PPI_network-Unnamed_31
Genes (6): BLM, BRCA2, HNRNPK, NUP214, RPS6, VCP

Column: mmc3.xlsx-Sheet_5_PPI_network-Unnamed_32
Genes (6): DDX46, FANCA, FANCG, NUP214, RPS9, TPR

Column: mmc3.xlsx-Sheet_5_PPI_network-Unnamed_33
Genes (6): BRCA2, DDX20, FANCL, PUF60, RPL13A, TPR

Column: mmc3.xlsx-Sheet_5_PPI_network-Unnamed_34
Genes (6): BRCA1, CHERP, FANCA, NCBP1, RPL14, SRSF3

Column: mmc3.xlsx-Sheet_5_PPI_network-Unnamed_35
Genes (6): FAAP24, HNRNPC, NCBP1, RAE1, RPS8, TOP3B

Column: mmc3.xlsx-Sheet_5_PPI_network-Unnamed_36
Genes (6): FANCB, FANCL, PRPF8, RANGAP1, RPL31, SQSTM1

Column: mmc3.xlsx-Sheet_5_PPI_network-Unnamed_37
Genes (5): BRCA1, HNRNPU, RAE1, RPL10, SUMO2

Column: mmc3.xlsx-Sheet_5_PPI_network-Unnamed_38
Genes (5): EIF4A3, EIF4G1, FAAP24, NUP153, RPS24

Column: mmc4.xlsx-Sheet_2_RPE1_IP_KEGG_enrichment-matching_proteins_in_your_network_labels
Genes (11): CALM3, CSNK2A1, DLST, FANCE, FUS, HSPB1, NUP107, PRKDC, PRPF19, RFC2, RPL18A

Column: mmc4.xlsx-Sheet_2_RPE1_IP_KEGG_enrichment-Unnamed_7
Genes (12): ACTN4, CAT, CS, CSNK2A2, FANCM, FUS, GNB2, MCM5, PABPC1L, RFC3, RPL19, XRCC4

Column: mmc4.xlsx-Sheet_2_RPE1_IP_KEGG_enrichment-Unnamed_8
Genes (13): FANCC, FUS, ITPR1, LIG4, OGDHL, PABPC1L, PPP2R1A, PRDX1, RFC3, RFC4, RPS12, SQSTM1, SRSF1

Column: mmc4.xlsx-Sheet_2_RPE1_IP_KEGG_enrichment-Unnamed_9
Genes (12): ATP5F1B, CENPS, GNAI2, KPNB1, OGDH, PPP2R2A, RFC4, RFC5, RPS4Y1, SERPINB3, SF3B3, UBA52

Column: mmc4.xlsx-Sheet_2_RPE1_IP_KEGG_enrichment-Unnamed_10
Genes (9): HNRNPM, NCBP2, NUP98, PGAM5, PPP2R1A, RFC5, RMI1, RPL8, SERPINB4

Column: mmc4.xlsx-Sheet_2_RPE1_IP_KEGG_enrichment-Unnamed_11
Genes (8): ARG1, HNRNPA1, NCBP1, NCBP2, PPP2R2A, RPL10L, TOP3A, UBC

Column: mmc4.xlsx-Sheet_2_RPE1_IP_KEGG_enrichment-Unnamed_12
Genes (8): ACTN1, ALYREF, CSNK2A3, FANCF, ITPR3, NUP50, RPL4, SF3B1

Column: mmc4.xlsx-Sheet_2_RPE1_IP_KEGG_enrichment-Unnamed_13
Genes (8): FAAP100, FXR1, GNB1, HNRNPA1, HNRNPA2B1, RNPS1, RPL7, UBB

Column: mmc4.xlsx-Sheet_2_RPE1_IP_KEGG_enrichment-Unnamed_14
Genes (5): BLM, HNRNPA1L2, NCBP1, RPL3, UPF1

Column: mmc4.xlsx-Sheet_2_RPE1_IP_KEGG_enrichment-Unnamed_15
Genes (5): FANCG, RAE1, RBMX, RPL5, VCP

Column: mmc4.xlsx-Sheet_2_RPE1_IP_KEGG_enrichment-Unnamed_17
Genes (5): FANCL, ITPR3, NCBP1, NUP153, RPL10A

Column: mmc4.xlsx-Sheet_2_RPE1_IP_KEGG_enrichment-Unnamed_18
Genes (5): FAAP24, HNRNPK, NCBP1, RNPS1, RPS6

Column: mmc4.xlsx-Sheet_2_RPE1_IP_KEGG_enrichment-Unnamed_19
Genes (5): FANCB, HNRNPA3, RPS9, SQSTM1, UPF1

Column: mmc4.xlsx-Sheet_3_RPE1_GO_BP_enrichment-matching_proteins_in_your_network_labels
Genes (35): BRD4, CALM3, CAT, CAV1, CSNK2A1, DHX9, FANCE, FBL, HNRNPA2B1, HNRNPL, KIF23, KPNA3, KRT23, MCM5, NCBP2, NPM1, NUP107, PRKDC, PRPF19, RFC2, RMI1, RPL10L, RPL18A, RTCB, RTF2, SERPINB3, SKP1, SMARCA5, SRSF1, TECR, TERF2, TOP2B, TRIM28, YBX2, YBX3

Column: mmc4.xlsx-Sheet_3_RPE1_GO_BP_enrichment-Unnamed_7
Genes (47): BLM, CALM1, CALM3, CAT, CAV1, CCT7, CSNK1A1, FANCM, FBL, FUS, HNRNPA2B1, HNRNPL, HNRNPM, HSP90AB1, HSPB1, KPNA2, KPNA3, KPNB1, LIMD1, MCM5, NCBP1, NCBP2, NPM1, NUCLEOLIN, NUP107, NUP98, PDZD8, PRKDC, PRPF19, RFC2, RFC3, RPL10L, RPL19, RPL5, S100A8, SF3B1, SKP1, SLC25A1, SMARCA5, SRSF1, TERF2, TOP2B, TOP3A, TRIM28, XRCC4, YBX1, YBX3

Column: mmc4.xlsx-Sheet_3_RPE1_GO_BP_enrichment-Unnamed_8
Genes (58): ATP5F1B, BCLAF1, BLM, CALM1, CALM2, CALM3, CAV1, CCT7, CENPS, CSNK2A2, DDX1, DDX21, DHX9, FANCC, FANCM, FBL, FUS, HNRNPA0, HNRNPA1, HNRNPA2B1, HSPB1, KLHL22, KPNA2, KPNA3, KPNA4, KPNB1, LIG4, MCM5, NCBP1, NCBP2, NPM1, NUCLEOLIN, NUP153, NUP98, PARP1, PKP1, PPP2R1A, PRKDC, PRPF19, RFC4, RPL10L, RPL18A, RPL6, RPL7, RPS12, RPS6, RTRAF, S100A9, SF3B1, SF3B3, SMARCA5, SRSF1, SRSF3, TOP2B, TPX2, TRIM28, TUFM, YBX3

Column: mmc4.xlsx-Sheet_3_RPE1_GO_BP_enrichment-Unnamed_9
Genes (63): BCLAF1, BLM, CALM1, CALM2, CAV1, CENPS, CHTOP, CSNK2A2, DDX21, DHX9, EEF2, ELP6, EMD, FANCE, FANCF, FANCM, FUS, HNRNPA0, HNRNPA1, HNRNPA2B1, HNRNPM, HSP90AB1, HSPB1, KLHL22, KPNA1, KPNB1, KRT78, LIMD1, MYBBP1A, NCBP1, NCBP2, NPM1, NUMA1, NUP153, NUP98, PARP1, PHRF1, PKP1, PPP2R1A, PRKDC, PRPF19, PSME3, RBMX, RFC3, RFC5, RMI1, RNPS1, RPL10, RPL19, RPL5, RPL8, RPN2, RPS4Y1, RPS8, RTRAF, SF3B1, SF3B3, SMARCA5, SRSF1, TERF2, TXN, VCP, ZNF207

Column: mmc4.xlsx-Sheet_3_RPE1_GO_BP_enrichment-Unnamed_10
Genes (67): BLM, BUB3, CALM1, CALM2, CAV1, CAVIN1, CCT7, CENPS, DDX21, DHX9, DNM1L, ELP6, FANCE, FANCF, FUS, HNRNPA0, HNRNPA1, HNRNPA2B1, HNRNPK, HNRNPM, HSP90AB1, IVNS1ABP, KIF2A, KLHL22, KPNA2, KPNA4, KPNB1, MYBBP1A, NCBP1, NCBP2, NPM1, NUCLEOLIN, NUMA1, NUP98, PARP1, PKP1, PRKDC, PSME3, PSME3IP1, RBMX, RFC3, RFC4, RMI1, RPL10L, RPL4, RPL5, RPL6, RPL7, RPL7A, RPL8, RPLP0, RPS12, RPS24, RPS4Y1, RTRAF, SF3B3, SRRT, SRSF3, SYNM, TERF2, TOP2A, TOP3A, TRIM28, UPF1, VCP, YBX1, ZNF207

Column: mmc4.xlsx-Sheet_3_RPE1_GO_BP_enrichment-Unnamed_11
Genes (61): BUB3, CALM2, CAV1, CCT7, CHTOP, CSNK1D, DDX21, DHX9, FAAP100, FANCM, FXR1, HNRNPA0, HNRNPA1, HNRNPA2B1, HNRNPC, HNRNPM, HSP90AB1, IVNS1ABP, JUP, KIF2A, KIFC1, KPNA1, KPNA4, LIMD1, NCBP1, NCBP2, NPM1, NUP50, NUP98, PDE4DIP, PPP2R1A, PRDX2, RBMXL1, RFC3, RFC4, RFC5, RMI1, RNPS1, RPL10, RPL10A, RPL10L, RPL5, RPL7A, RPL8, RPS15, RPS4Y1, S100A8, SACK1H, SF3B1, SF3B3, SMARCA5, SRSF1, TERF2, TOP3A, TPX2, TRIM28, TXN, UBB, VCP, YBX1, ZNF207

Column: mmc4.xlsx-Sheet_3_RPE1_GO_BP_enrichment-Unnamed_12
Genes (57): BLM, BRD4, BUB3, CENPS, DDX1, DHX9, EEF2, ELP6, FAM111B, FANCG, FXR1, GNAI2, HNRNPA0, HNRNPA1, HNRNPA2B1, HNRNPC, HNRNPM, HSP90AB1, IVNS1ABP, JUP, KIF2A, KIFC1, KLHL22, KPNA1, KPNA4, KRT80, LAS1L, NCBP2, NUMA1, NUP50, NUP98, PPP2R1A, PRKDC, RACGAP1, RAE1, RBMX, RBMXL1, REEP3, RFC3, RFC5, RPL10A, RPL5, RPL7, RPL7A, RPL8, RPLP0, RPN1, RPS5, RTRAF, S100A9, SMARCA5, SRSF3, TERF2, TOP2A, TOP3A, VCP, ZNF207

Column: mmc4.xlsx-Sheet_3_RPE1_GO_BP_enrichment-Unnamed_13
Genes (54): ALYREF, BUB3, DDX1, DDX21, DHX9, EPPK1, FANCA, FANCC, FANCG, FANCM, FXR1, GNB1, HNRNPA0, HNRNPA1, HNRNPA1L2, HNRNPA2B1, HNRNPM, HSPD1, KIFC1, KLHL22, LAS1L, NCBP1, NCBP2, NPM1, NUCLEOLIN, NUP153, NUP50, PARP1, PPP2R1A, PRKDC, RACGAP1, RBMS2, RFC4, RMI1, RPL10A, RPL10L, RPL3, RPL4, RPL5, RPL6, RPL7A, RPS15, RRBP1, SERBP1, SF3B1, SQSTM1, TOP2A, TOP2B, UPF1, VCP, VDAC2, WDHD1, ZNF207, ZNF618

Column: mmc4.xlsx-Sheet_3_RPE1_GO_BP_enrichment-Unnamed_14
Genes (53): BLM, BUB3, CAV1, CDCA2, CSNK1D, DHX9, EEF2, FAAP20, FANCA, FANCM, FXR1, GNL2, HNRNPA1, HNRNPA1L2, HNRNPA2B1, HNRNPC, HNRNPK, HSP90AB1, JUP, KIF2A, KPNA1, KPNA2, LAS1L, MYBBP1A, NCBP2, NPM1, NUCLEOLIN, NUP50, PARP1, PHRF1, PPP2R1A, PRRC2C, PSME3IP1, RACGAP1, RAE1, RBMX, RFC3, RFC4, RFC5, RPL10, RPL5, RPL7, RPS5, RPS6, SERBP1, SF3B1, SF3B3, SMARCA5, SQSTM1, TUFM, TXN, UPF1, YBX1

Column: mmc4.xlsx-Sheet_3_RPE1_GO_BP_enrichment-Unnamed_15
Genes (51): ALYREF, BCLAF1, CENPS, CHTOP, CSNK1E, DDX1, DDX21, DHX9, ELP6, FAAP20, FANCC, FANCL, FHL2, HNRNPA1, HNRNPA2B1, HNRNPC, HNRNPM, HSP90AB1, KIF2A, KIFC1, KLHL22, KPNA2, NCBP1, NCBP2, NUMA1, NUP153, NUP50, PARP1, PRKDC, RBMX, RFC4, RFC5, RPL10A, RPL4, RPL5, RPL7A, RPLP0, RPS6, RPS8, RPS9, SF3B1, SMARCA5, SQSTM1, SRSF3, TOP2A, TPM1, TUFM, UPF1, WDHD1, YBX1, ZNF207

Column: mmc4.xlsx-Sheet_3_RPE1_GO_BP_enrichment-Unnamed_16
Genes (48): ALYREF, BUB3, CALM1, CSNK1D, CSNK1E, DHX9, DNM1L, FANCB, FANCC, FANCL, FXR1, HNRNPA0, HNRNPA1, HNRNPA1L2, HNRNPA2B1, HNRNPC, HNRNPK, HSP90AB1, IVNS1ABP, KIFC1, KPNA2, LAS1L, MYCBP2, NCBP1, NCBP2, NPM1, NUP153, PPP2R1A, PRKDC, RACGAP1, RBMX, RFC4, RFC5, RPL10A, RPL5, RPL7, RPL7A, RPS24, RPS8, SF3B3, SQSTM1, SRSF3, TOP2A, TUFM, UPF1, XRCC4, YBX1, ZNF207

Column: mmc4.xlsx-Sheet_3_RPE1_GO_BP_enrichment-Unnamed_17
Genes (41): ALYREF, CALM2, CAPRIN1, CENPS, CHTOP, DDX1, DHX9, FAAP24, HNRNPA1, HNRNPA1L2, HNRNPA2B1, HNRNPC, HNRNPK, HSP90AB1, LIG4, MYCBP2, NCBP1, NCBP2, NPM1, NUCLEOLIN, NUMA1, NUP153, PAWR, PPP2R1A, PRKDC, RACGAP1, RBMX, REEP3, RFC3, RFC5, RMI1, RPL3, RPL5, RPS15, RPS24, RPS6, S100A8, SRSF3, TOP2A, UBB, UPF1

Column: mmc4.xlsx-Sheet_3_RPE1_GO_BP_enrichment-Unnamed_18
Genes (40): CAPRIN1, CENPS, CHTOP, DDX1, DHX9, ENO1, FANCA, FANCB, FBXO45, FXR1, HNRNPA0, HNRNPA1L2, HNRNPA2B1, HNRNPC, HNRNPR, KPNA1, MYBBP1A, NCBP1, NCBP2, RAE1, RBMX, RBMXL1, RFC3, RFC4, RNPS1, RPL10A, RPL5, RPL6, RPL7, RPS15, RPS6, S100A9, SRSF3, TOP2A, TOP3A, TUFM, UBB, UPF1, YBX1, ZNF207

Column: mmc4.xlsx-Sheet_3_RPE1_GO_BP_enrichment-Unnamed_19
Genes (35): ALYREF, CHTOP, CLTC, CSNK1D, DHX9, DLST, FANCF, FXR1, HNRNPA2B1, HNRNPK, HNRNPM, HSP90AB1, IVNS1ABP, KIFC1, LAS1L, NCBP1, PPP2R1A, PRKDC, RBMX, RFC4, RFC5, RNPS1, RPL10, RPL3, RPL6, RPL7A, RPS8, RPS9, SACK1D, SERPINB12, UBB, UPF1, VDAC2, YBX1, ZNF207

Column: mmc4.xlsx-Sheet_3_RPE1_GO_BP_enrichment-Unnamed_20
Genes (28): ALYREF, ARG1, BCLAF1, BLM, DHX9, FAAP100, HNRNPK, HNRNPM, KIF2A, LIG4, MYCBP2, NCBP1, NCBP2, NT5C2, RACGAP1, RBMXL1, RFC5, RMI1, RPL10, RPL10A, RPL13A, RPL5, RPL6, RPL7A, RPLP0, SQSTM1, SRSF3, YBX1

Column: mmc4.xlsx-Sheet_3_RPE1_GO_BP_enrichment-Unnamed_21
Genes (29): BCLAF1, BLM, CAV1, DDX1, DPM1, FANCB, GNL2, HNRNPC, HNRNPF, KIFC1, NCBP1, NCBP2, NUP153, PARP1, PRPF8, RAE1, RBMX, RNPS1, RPL10, RPL5, RPL7, RPLP0, RPS6, RPS8, SRSF3, TOP2A, TOP3A, UPF1, YBX1

Column: mmc4.xlsx-Sheet_3_RPE1_GO_BP_enrichment-Unnamed_22
Genes (28): ALYREF, CAPRIN1, DDX1, DHX9, DNM1L, FANCF, HNRNPA3, HNRNPR, LIG4, NCBP1, PRPF8, RACGAP1, RAE1, RBMXL1, RPL10A, RPL3, RPL31, RPL6, RPL7A, RPS15, RPS24, RRBP1, SACK1D, SERBP1, SF3B1, UPF1, VCP, YBX1

Column: mmc4.xlsx-Sheet_3_RPE1_GO_BP_enrichment-Unnamed_23
Genes (26): ALYREF, ARG1, DDX1, FAAP100, FXR1, HNRNPF, HSP90AB1, KPNA2, LAS1L, NCBP1, RACGAP1, RAE1, RNPS1, RPL10A, RPL7, RPLP0, RPS15, RPS5, RPS6, RPS8, SRSF3, TOP2A, UBA52, UBB, WDHD1, YBX1

Column: mmc4.xlsx-Sheet_3_RPE1_GO_BP_enrichment-Unnamed_24
Genes (24): ALYREF, BCLAF1, BLM, DDX1, DHX9, DNM1L, ENO1, HNRNPA1, HNRNPK, HNRNPR, HSPD1, NCBP1, NUP153, PARP1, RFC3, RPL10, RPL5, RPL6, RPS15, RPS24, RPS5, RPS9, SRSF3, UBB

Column: mmc4.xlsx-Sheet_3_RPE1_GO_BP_enrichment-Unnamed_25
Genes (21): BCLAF1, DDX1, DDX21, FAM111B, FANCG, HNRNPC, NCBP1, NUP153, RFC4, RPL10, RPL13A, RPL5, RPL7A, RPLP0, RPS15, RPS5, RPS6, RPS9, RRBP1, UBB, VCP

Column: mmc4.xlsx-Sheet_3_RPE1_GO_BP_enrichment-Unnamed_26
Genes (21): CSNK1E, DDX1, DDX21, ELOA, HNRNPA2B1, HNRNPA3, HNRNPK, NUP153, RFC3, RFC5, RNPS1, RPL10A, RPL13A, RPS15, RPS24, RPS6, RPS8, SERBP1, SRRT, UPF1, WDHD1

Column: mmc4.xlsx-Sheet_3_RPE1_GO_BP_enrichment-Unnamed_27
Genes (18): ALYREF, BLM, DDX1, ELOA, HNRNPA1L2, HNRNPF, ILF3, MYBBP1A, NCBP1, PARP1, PRPF8, RBMXL1, RPL31, RPL32, RPS5, RPS9, UPF1, YBX1

Column: mmc4.xlsx-Sheet_3_RPE1_GO_BP_enrichment-Unnamed_28
Genes (16): ALYREF, FANCA, HNRNPA3, HNRNPC, IFI16, ILF3, IVNS1ABP, KPNA2, NCBP1, RPL10, RPL13A, RPL30, RPS8, RRBP1, UBA52, VCP

Column: mmc4.xlsx-Sheet_3_RPE1_GO_BP_enrichment-Unnamed_29
Genes (15): BCLAF1, DDX1, DHX9, ELOA, FANCG, HNRNPC, HNRNPF, RFC4, RNPS1, RPL10, RPL6, RPLP2, RPS6, RPS8, WDHD1

Column: mmc4.xlsx-Sheet_3_RPE1_GO_BP_enrichment-Unnamed_30
Genes (13): ALYREF, BCLAF1, CSNK1E, PARP1, RBMXL1, RFC3, RPL10, RPL18, RPL31, RPL5, RPL6, RPS9, UPF1

Column: mmc4.xlsx-Sheet_3_RPE1_GO_BP_enrichment-Unnamed_31
Genes (13): BCLAF1, DDX1, DHX9, FAAP20, FANCB, HNRNPC, RBMX, RPL10, RPL13A, RPLP0, RPS24, UBA52, UPF1

Column: mmc4.xlsx-Sheet_3_RPE1_GO_BP_enrichment-Unnamed_32
Genes (12): ELOA, FANCA, FANCL, HSP90AB1, MATR3, RBMXL1, RNPS1, RPL17, RPL7A, RPLP0, RPS24, RPS8

Column: mmc4.xlsx-Sheet_3_RPE1_GO_BP_enrichment-Unnamed_33
Genes (11): ELOA, FANCG, HNRNPC, PRPF8, RFC4, RFC5, RPL31, RPL32, RPL36, RPL6, YBX1

Column: mmc4.xlsx-Sheet_3_RPE1_GO_BP_enrichment-Unnamed_34
Genes (12): CSNK1E, ILF3, RFC3, RNPS1, RPL10, RPL30, RPS15, SRRT, SRSF3, UBA52, UPF1, XRCC4

Column: mmc4.xlsx-Sheet_3_RPE1_GO_BP_enrichment-Unnamed_35
Genes (11): DDX1, FAAP20, FAAP24, OGDH, PRPF8, RPL10, RPL10A, RPLP2, RPS24, RPS5, SRRT

Column: mmc4.xlsx-Sheet_3_RPE1_GO_BP_enrichment-Unnamed_36
Genes (8): BCLAF1, ELOA, FANCA, FANCL, HNRNPR, RPL18, RPL32, UPF1

Column: mmc4.xlsx-Sheet_3_RPE1_GO_BP_enrichment-Unnamed_37
Genes (8): HNRNPC, LAS1L, LIG4, RFC4, RFC5, RPL30, RPL6, RPLP0

Column: mmc4.xlsx-Sheet_3_RPE1_GO_BP_enrichment-Unnamed_38
Genes (8): CSNK1E, FANCB, NCBP1, RPL10, RPL17, RPLP2, TOP2A, UPF1

Column: mmc4.xlsx-Sheet_3_RPE1_GO_BP_enrichment-Unnamed_39
Genes (6): FAAP20, HNRNPK, RPL18, RPL36, RPS24, XRCC4

Column: mmc4.xlsx-Sheet_3_RPE1_GO_BP_enrichment-Unnamed_40
Genes (6): FAAP24, FANCL, RPL32, RPLP0, RPS15, RPS6

Column: mmc4.xlsx-Sheet_3_RPE1_GO_BP_enrichment-Unnamed_41
Genes (6): DDX1, RFC5, RPL17, RPL30, RPS5, UPF1

Column: mmc4.xlsx-Sheet_3_RPE1_GO_BP_enrichment-Unnamed_42
Genes (6): HNRNPA3, LIG4, RPL36, RPLP2, RPS4Y2, TOP2A

Column: mmc4.xlsx-Sheet_3_RPE1_GO_BP_enrichment-Unnamed_43
Genes (5): FANCB, RPL18, RPS15, RPS8, XRCC4

Column: mmc4.xlsx-Sheet_4_RPE1_GO_CC_enrichment-matching_proteins_in_your_network_labels
Genes (31): CALM3, CCT7, CDK16, CSNK2A1, CTSD, DLST, DOCK7, DSG1, FANCE, FANCM, HNRNPL, HSPB1, KIF23, KPNA3, KRT23, NUP107, PABPC1L, PRKDC, PRPF19, RBMX, RFC2, RMI1, RPL18A, RPL19, RPN2, RPS12, RTCB, RTF2, SMARCA5, TGM1, XRCC4

Column: mmc4.xlsx-Sheet_4_RPE1_GO_CC_enrichment-Unnamed_7
Genes (37): ACTN4, CALM3, CAT, CENPS, CSNK2A2, DSC1, DSG1, FANCM, FBL, GNB2, HNRNPL, HSPB1, HSPD1, ILF2, KIF23, KLHL22, KPNA2, KPNA3, KPNB1, LIG4, LIMD1, NPM1, NUP98, OGDHL, PABPC1L, RACGAP1, RFC2, RFC3, RPL19, RPS4Y1, RTRAF, SEC61A1, SF3B1, SRSF1, TOP3A, UPF1, XRCC4

Column: mmc4.xlsx-Sheet_4_RPE1_GO_CC_enrichment-Unnamed_8
Genes (38): ACTN4, ARG1, BLM, CALM3, CAPRIN1, CSNK2A3, DDX1, DDX21, DSC1, DSG1, FAAP24, FANCC, FLG2, GNAI2, HNRNPM, HSPB1, KIF23, KPNA4, KPNB1, LIG4, LIMD1, MAP1B, NPM1, NUMA1, NUP107, NUP153, OGDH, PKP1, RFC4, RPL18A, RPL8, RPN1, RPS12, RPS4Y1, RPS6, SF3B3, TPX2, VDAC2

Column: mmc4.xlsx-Sheet_4_RPE1_GO_CC_enrichment-Unnamed_9
Genes (38): CENPS, CNN2, CSNK1D, DHX9, DOCK7, DSC1, EEF2, FXR1, GNB1, HNRNPA2B1, HNRNPM, HSPB1, ILF2, KLHL22, KPNA1, KPNB1, MAP1B, MYBBP1A, NPM1, NUCLEOLIN, NUP98, PKP1, POF1B, PRRC2C, RFC5, RPL10L, RPL19, RPL4, RPL8, RPS4Y1, RPS6, RPS9, RTRAF, SERPINB3, SQSTM1, SYNM, TPM1, WDHD1

Column: mmc4.xlsx-Sheet_4_RPE1_GO_CC_enrichment-Unnamed_10
Genes (33): ACTN4, ALDOA, BLM, CALM1, CAPRIN1, CKAP4, CLTC, COPA, CSNK1A1, FANCF, FXR1, HNRNPM, ILF2, JUP, KIF20B, KPNA1, KPNB1, MYBBP1A, NUCLEOLIN, PKP1, PRPF19, RFC3, RPL10L, RPL4, RPL7A, RPL8, RPS8, RPS9, SF3B1, SQSTM1, TGM3, TPX2, VCP

Column: mmc4.xlsx-Sheet_4_RPE1_GO_CC_enrichment-Unnamed_11
Genes (36): CALM1, CALM2, CALM3, CAPRIN1, CNN2, DYNLL1, EEF2, FAAP100, FABP5, HNRNPA1, HSP90AB1, ILF2, JUP, KIF23, KLHL22, KPNA2, KPNB1, NPM1, NUCLEOLIN, NUMA1, NUP50, PABPC1L, PRRC2C, RFC4, RPL10A, RPL10L, RPL4, RPL6, RPL7, RPS12, RPS8, SERPINB12, SF3B1, TPM1, UBA52, YBX1

Column: mmc4.xlsx-Sheet_4_RPE1_GO_CC_enrichment-Unnamed_12
Genes (32): ACTN1, CALM2, CCT7, CEP170, EEF2, FANCG, FLG, FLG2, FXR1, HNRNPA1, HNRNPA2B1, HNRNPK, HSP90AB1, JUP, KIF20B, MATR3, NPM1, NUMA1, PDE4DIP, PRRC2C, RAE1, RFC5, RPL10L, RPL18, RPL3, RPL31, RPL4, RPL7, RPL8, RPS24, RPS4Y1, UBA52

Column: mmc4.xlsx-Sheet_4_RPE1_GO_CC_enrichment-Unnamed_13
Genes (30): ACTN4, ARG1, CSNK1E, DDX1, DHX9, DYNLL1, EMD, FANCA, FHL2, FXR1, HNRNPA1L2, HNRNPA2B1, JUP, KIF23, KIF2A, LIMD1, NUP153, RACGAP1, RAE1, RPL3, RPL4, RPL5, RPL6, RPL7, RPS15, RPS24, SERPINB12, SQSTM1, TPX2, VCP

Column: mmc4.xlsx-Sheet_4_RPE1_GO_CC_enrichment-Unnamed_14
Genes (27): ALDOA, CALM1, CAPZB, CNN2, COL8A1, DHX9, FAAP20, FLG2, HNRNPA1L2, ILF2, JUP, KIF20B, KIFC1, KPNA2, NPM1, PABPC1L, RBMX, RPL3, RPL32, RPL5, RPL7, RPL7A, RPS15, RPS5, SACK1D, SHCBP1, VCP

Column: mmc4.xlsx-Sheet_4_RPE1_GO_CC_enrichment-Unnamed_15
Genes (26): ACTN1, ALDOA, ARFGEF2, CALM1, CALM2, CHTOP, CSNK1A1, DHX9, FANCL, GNB2, HNRNPR, HSP90AB1, ILF2, IVNS1ABP, JUP, KLHL22, RACGAP1, RPL10A, RPL3, RPL30, RPL5, RPL7A, RPS4Y2, RPS5, SLC2A1, SRSF1
